Paper: PMC5922390
Gene lists read by software from the paper's tables and supplementary files (Rummagene). Names were converted to human gene symbols, whatever the organism studied; row order is not kept.

Column: oncotarget-09-19223.nxml--Unnamed_0
Caption: expression of the tumor somatic SNVs was available from 26 lung cancer patients and **3**  Expression of somatic SNVsGeneALKBRAFCDKN2ACEBPADNMT3AEGFRERBB2EZH2FLT3IDH1IDH2JAK2KITKMT2AKRASMETNOTCH1NPM1NRASPDGFRAPDGFRBPGRPIK3CAPTENRETAPCBMPR1AEPCAMMLH1MSH2MSH6PMS2POLD1POLESTK11Total
Genes (35): NPM1, KRAS, CDKN2A, RET, MLH1, PGR, PMS2, NOTCH1, PTEN, EPCAM, CEBPA, IDH2, DNMT3A, MET, EGFR, JAK2, STK11, MSH6, FLT3, APC, POLD1, IDH1, POLE, KIT, BMPR1A, PDGFRB, MSH2, EZH2, NRAS, KMT2A, PIK3CA, ALK, PDGFRA, ERBB2, BRAF

Column: oncotarget-09-19223.nxml--Gene_targeted_by_drug
Genes (12): EGFR, DNMT3A, PDGFRA, ALK, ERBB2, RET, JAK2, KIT, PDGFRB, MET, PIK3CA, BRAF
